Source: Rummagene, which extracts columns of genes from supplementary tables. Genes are given as human symbols even where the study used another organism, and not in the table's order.

Genes (7): CDH7, DNMT1, EHMT1, EZH2, KAT6B, KMT2D, NSD1
Column: v1.xml-Table_1-Genes

Paper: PMC8168289
